Paper: PMC4679526
Source: Rummagene, which extracts columns of genes from supplementary tables. Genes are given as human symbols even where the study used another organism, and not in the table's order.

Column: v1.xml-Table_1-Gene
Genes (17): BCLAF1, CABYR, CPXM1, FKRP, GPRIN2, HRNR, IL17REL, KCNJ18, KMT2C, MAGEC1, NSFL1C, PABPC1, PCMTD1, PDE4DIP, PIGU, RRBP1, TGM6
